Gene lists read by software from the paper's tables and supplementary files (Rummagene). Names were converted to human gene symbols, whatever the organism studied; row order is not kept.

Genes (10): ATP5PF, F10, F11, F12, F2, F3, F5, F7, F8, F9
Column: biomimetics-11-00073.nxml-Table_5-ID

Paper: PMC12839122
